Paper: PMC7426922
Source: Rummagene, which extracts columns of genes from supplementary tables. Genes are given as human symbols even where the study used another organism, and not in the table's order.

Column: 41598_2020_Article_69939.nxml--Initials
Caption: described by Razza et al.44,45. A total of 96 candidate genes were analyzed (Table **1**)  Genes evaluated by RT-qPCR using Applied BiosystemsTaqMan Assay83AGTR1AGTR2AREG/LOC538751AROATF4ATP5LAUHBAXBCL2BIDBMP15CASP3CASP9CATCCND2CDCA8CDK6DDIT3DICER1DNMT1DNMT3ADNMT3BEGFRFOXO3FSHRG6PDGADD45AGAPDHGDF9GFPT2GLRX2GPAMGPX1GPX4GREM1GSK3AH1FOOHAS2HDAC2HIF1AHSF1HSP90AA1HSPA1AHSPA5HSPD1IGF1RIGF2IGFBP2IGFBP4KEAP1LHCGRMAPK1MTIF3NANOGNFE2L2NFKB2NOS2NOS3NPPANPPBNPPCNPR1NPR2NPR3NR1H3OOSP1PA2G4PAF1PDE5APFKPPGK1PNPLA2POU5F1PPARAPPARGPPARGC1APPIAPRDX1PRDX3PTGS2/COX2PTX3RESTRGS2RPL15SOD1SOD2SOX2SREBF1SREBF2STAT3TFAMTNFAIP6TNFRSF21TP53VCANXBP1
Genes (94): AGTR1, AGTR2, ATF4, ATP5MG, AUH, BAX, BCL2, BID, BMP15, CASP3, CASP9, CAT, CCND2, CDCA8, CDK6, CYP19A1, DDIT3, DICER1, DNMT1, DNMT3A, DNMT3B, EGFR, FOXO3, FSHR, G6PD, GADD45A, GAPDH, GDF9, GFPT2, GLRX2, GPAM, GPX1, GPX4, GREM1, GSK3A, H1-8, HAS2, HDAC2, HIF1A, HSF1, HSP90AA1, HSPA1A, HSPA5, HSPD1, IGF1R, IGF2, IGFBP2, IGFBP4, KEAP1, LHCGR, MAPK1, MTIF3, NANOG, NFE2L2, NFKB2, NOS2, NOS3, NPPA, NPPB, NPPC, NPR1, NPR2, NPR3, NR1H3, OOSP1, PA2G4, PAF1, PDE5A, PFKP, PGK1, PNPLA2, POU5F1, PPARA, PPARG, PPARGC1A, PPIA, PRDX1, PRDX3, PTX3, REST, RGS2, RPL15, SOD1, SOD2, SOX2, SREBF1, SREBF2, STAT3, TFAM, TNFAIP6, TNFRSF21, TP53, VCAN, XBP1
